Paper: PMC8199488
Source: Rummagene, which extracts columns of genes from supplementary tables. Genes are given as human symbols even where the study used another organism, and not in the table's order.

Column: cancers-13-02707.nxml--Codon
Caption: on both tissue and plasma, 12 exclusively on tissue, and 3 exclusively on plasma (**Table 2**)  Comparison between ctDNA and tissue genotypingKRASEGFRBRAFERBB4TP53ERBB2STK11ALKPIK3CA
Genes (9): ALK BRAF EGFR ERBB2 ERBB4 KRAS PIK3CA STK11 TP53
